Paper: PMC12027243
Source: Rummagene, which extracts columns of genes from supplementary tables. Genes are given as human symbols even where the study used another organism, and not in the table's order.

Column: genes-16-00383.nxml-Table_3-Gene
Genes (19): CSMD1, USP43, CRISP2, MELTF, SCIN, ATP6V0A4, SLC28A3, PTGR1, CCL19, RHOBTB1, GALC, CCDC141, ZFPM1, AGBL3, SLCO1B1, SLCO1B3, CRMP1, PSAT1, LGR6
